Paper: PMC5967628
Gene lists read by software from the paper's tables and supplementary files (Rummagene). Names were converted to human gene symbols, whatever the organism studied; row order is not kept.

Column: v1.xml-Table_2-Gene_symbol
Genes (7): C3, IRF1, CXCL3, IL6, CCL5, NQO1, CFB
